Paper: PMC6813989 (part 1 of 2)
Gene lists read by software from the paper's tables and supplementary files (Rummagene). Names were converted to human gene symbols, whatever the organism studied; row order is not kept.

Column: 12864_2019_6120_MOESM12_ESM.xls-表达量差异详情表-Gene_name
Caption: enriched in DEGs in comparison groups Mock vs. MBV2h, Mock vs. MBV6h, Mock vs. MBV**12**  Additional file 12. Detail information of KEGG pathway enrichment of DEGs in mock vs. MBV12h
Genes (138): C1QBP, TK1, DNAI2, PAPLN, SERPINE1, ZNF503, ANPEP, TSPAN1, HSD17B11, E2F7, BNIP3, XIRP1, DEPTOR, B3GNT3, TRIQK, NADSYN1, SDS, CALB1, EMP1, TRERF1, HS3ST2, SOSTDC1, DNAJC12, SLC44A4, ERMARD, RANGRF, CX3CL1, TNFRSF21, PCLO, HNRNPDL, SLC36A2, NOTCH1, NAV2, DKK3, SPRY4, SRCIN1, ACSS2, ITGB2, KLHL22, TRPM4, PLA1A, OGA, GALNT14, PPM1N, ESM1, SUMF2, ZNF581, CDH16, TMEM117, SEMA7A, SMIM1, RGS6, RGS14, STAT3, MXD4, CDCA7, DYNLRB2, NBEA, DRC10, FST, MYBL2, HMGA1, RASGRF1, ABLIM2, LIMS2, PPP2R3A, ETV4, CIMIP2B, PAPOLG, IGFBP4, DNAH1, SLC34A2, HIF1A, SMPDL3A, CHAC1, ANGPTL8, N4BP3, NXT2, SLC39A10, MMAB, E2F2, TRIM2, A4GALT, HMGCS1, HSD17B7, FAM111B, TTR, RAB33A, TLE6, PTPRU, IDI1, RYR1, SYT7, SRSF2, BOLA3, SLC29A1, HYI, GJB3, KMO, PHF21B, UHRF1, NSDHL, ITGB6, CNBP, TRAIP, PADI2, SPARC, INHBE, BATF3, ATF7IP, CAVIN3, ALDOC, FBL, SLX9, TIMP3, CCDC85B, SLC6A12, TBC1D10C, ARHGAP24, HRH3, MSMO1, NTN1, CLDN2, RHPN1, RASGRF2, PACSIN1, SIRT3, DYNC2I1, SAMD11, SYT4, CACNA1S, ATF3, CDKN2B, AXIN2, EGR1, TFAP4, SLC35C1, PUSL1

Column: 12864_2019_6120_MOESM1_ESM.docx-2-Node_Name
Caption: contents of the clean data for all samples ranged between 54.3 to 55.32% (Table **1**)  Additional file 1: Table S1. Length distribution of transcripts. Table S2. The annotation of novel transcripts/genes compared with NR, Swiss-Prot, and Pfam databases. Table S3. Nodes centrality analysis of PPI network of group Mock vs. MBV2h. Table S4. Nodes centrality analysis of PPI network of group Mock vs. MBV24h. Table S5. Nodes centrality analysis of PPI network of group MBV2h vs. MBV6h
Genes (74): CXCL6, RUNX2, PKDCC, SLC1A3, C1R, SCNN1A, TAGLN, DMBT1, FABP3, NOX5, SRPX2, S100G, CHST1, MIA, PDE1B, CENPF, ETV4, PADI4, SERPINA5, INHBE, SLC25A20, ATP6V1C2, SPARC, DDC, LRRN3, ZNF474, PLCH1, LIMS2, PPM1K, FOS, EGR1, HMOX1, LAMA4, C1S, SH3GL2, IGFBP7, PLEKHG4, SESN3, PLXNA2, CLU, ATP13A4, AQP1, XDH, COL5A3, MORN3, PTN, COL12A1, NRG1, IGFBP5, CCN2, TREM2, SERPINB2, AKAP6, UACA, SLC23A1, ESM1, ARHGDIB, ASPM, TGM3, CSRP2, C3, PDK4, SLCO2A1, ABCA1, NPL, CWH43, ABCB9, ADAMTS1, ZC3H12D, RRAD, SCD, F3, CFB, CH25H

Column: 12864_2019_6120_MOESM1_ESM.docx-3-Node_Name
Genes (147): NR4A1, IFIT1, PADI4, KLHL24, ADRA2B, ETV4, CAVIN2, MDFIC, ATP13A4, DDIT4, SDS, SRM, DHRS3, SESN2, GATM, KLF4, DACT1, CCNG2, CALD1, COL5A3, GABARAPL1, FAM13A, SLC36A2, CCR7, INHBE, PLA2G4F, PPM1K, NMUR2, SOX4, PSPH, PKD2L1, HSPA6, BATF3, AKAP6, BNIP3L, CHST1, ACSS2, SPP1, SHH, DDIT3, NR4A3, TNXB, ALDH1L2, PRSS23, FOSB, SLC1A4, HBQ1, ARHGAP18, SKP2, BTG2, EREG, EGR2, IL1RN, HAL, DGKD, THEM6, INSIG1, TRIB3, CYP17A1, CDKN1A, GDF15, SLC38A2, NR4A2, HERPUD1, H2BC21, RXFP4, GPC5, FGF21, H2BC13, CDKN2B, ESM1, EPOR, HMGCS1, FLT3, PTP4A3, XYLB, TAGLN, FST, AMDHD1, RARG, CYP3A4, DDC, H2BC11, CCR6, TLE4, OLFML3, FABP3, LPIN1, HK2, RDH11, PPP1R15A, CXCL8, IGFBP3, MAK, ACOX2, HECA, SLC8A1, SERPINA5, PCED1B, NEDD9, EPAS1, ASNS, DNAH1, ZNF541, SLC7A11, IGFALS, FBXO32, CHAC1, KLF15, BNIP3, CYP2B6, HDAC5, ACTA2, SLC5A1, ENO2, SLC43A2, CXCL3, TNFRSF1B, PGM2L1, ATF3, GRAP, OXTR, SESN3, GJB1, MELTF, IFIT2, MERTK, NRG1, CXCL6, AQP1, CLSTN3, HIPK4, PLEKHG4, SLC6A12, CAVIN3, PADI2, DLX2, BMP4, RRAD, PPARGC1A, LAMA1, PLAU, SCD, NAIP, PAPPA, AASS, ZC3H12D

Column: 12864_2019_6120_MOESM1_ESM.docx-4-Node_Name
Genes (13): PDP2, INSIG1, HMGCS1, KLF5, ACSS2, TUBB4A, CYP24A1, FDFT1, MVD, SLC30A1, LPIN1, ACLY, HMGCR

Column: 12864_2019_6120_MOESM7_ESM.xls-表达量差异详情表-Gene_name
Caption: at different time points post-infection relative to the control group. Differential expression analysis identified 129**7**  Additional file 7. DEGs identified in comparison group MBV2h vs. MBV6h
Genes (1068): PCM1, CHAC1, SBNO1, PNN, IMP4, TRIM2, SLC1A3, ZHX3, ABHD14B, MMP11, FAM174A, CEP170, PECAM1, FILIP1L, PLXNA2, ACSL4, MACO1, RABEP1, NFX1, MED20, PLA1A, SLC8A1, HBP1, OTUB2, TMEM106A, MICAL3, IL21R, HAPLN4, LARP7, SMG1, BDNF, SEMA3F, CAVIN3, CPT1A, PDPN, FIBP, SH3GL3, GAS2L3, GEMIN4, PLCH1, VPS13C, TOGARAM1, TP53INP1, PALLD, CXCL16, NEDD4, ITGB4, ID1, GABARAPL1, NINJ2, CTSF, CDHR2, IKBKE, CYP2C18, MERTK, GNG2, THPO, DNAJC3, PANK3, CLOCK, ABI2, MAX, NCAPG, SLC2A6, RSPH14, SEMA4A, UTY, TFEB, IDUA, SEL1L3, CCN1, EFNB1, LPIN1, CEP120, NEMF, TP53INP2, TNFRSF11A, TTBK2, FTSJ3, PKIB, C15orf62, SERPINA5, DLX3, PDZD2, TCIM, NRIP1, IQCN, PHLDA2, TUBB4A, PTP4A3, ERCC6L2, EMID1, CYP26A1, ING2, HMOX1, MEST, SAMD9, ATP2B4, IDI1, KIF21A, TAPBPL, TSTD1, CENPF, APAF1, LBH, FBLN1, FOXH1, SH3BGRL2, TFRC, DGAT2, XYLT1, H2AZ1, CPAP, JPH1, GNE, DMPK, DIRAS3, SELENOW, YTHDC1, TTC21B, DLC1, GRAMD1B, WNT2B, TUFT1, PLPBP, CSRP2, TGFB2, CASP8AP2, HMMR, PRR3, LMBR1L, EPS8L1, KCTD5, RDH13, TMEM41A, MAP3K7, S100G, VAV1, ZNF638, C1orf116, PIM3, EPHX1, CDPF1, PIMREG, PCYT1B, CASKIN1, IFNAR2, GRHL1, ATG14, RPP40, TFAP2B, CIMIP2B, NT5M, KMO, ITGB7, HMGCS1, OAF, KIAA0586, GATM, CCDC198, LHX1, NUF2, SLC25A20, RPGRIP1L, CCDC88B, RESF1, AKAP6, RAB15, IER5L, PCBD1, ARL5B, BMF, SHISA7, INAVA, HOOK3, CRYBG1, SYNGR1, PADI2, DCSTAMP, PRC1, FKBP7, LEF1, ARHGAP23, CHST1, MAP7, PKD2L1, MFAP3L, RPAIN, FAM216A, LMO2, GLI1, ZNF292, VCPIP1, HIPK4, NUCB2, ELOVL3, ERBB3, RPP25, DDIT4, KIF18A, RHOBTB1, IL6R, SECISBP2L, SSPN, SERPINE2, QSOX1, FDXACB1, ADAMTS16, CERT1, KIF20A, EFCAB5, SPDL1, ATF7IP, ODAD4, HRH3, PRRG1, LGALS1, SMS, IFT80, LRRC3, TSR1, ZBED5, HAUS6, UFL1, ETV4, UGT1A1, TSPAN18, KLHL31, AJM1, TNFSF13, SNTB1, SGSM3, SLC30A1, PLEKHF1, ANTKMT, MYLIP, ATP6V1C2, ARHGAP28, LRFN1, HNRNPA2B1, RUNX2, CD320, CAVIN2, CWF19L2, ZNF667, COL6A1, NOP16, ITPR2, CDKN2B, KIF5B, ABCA4, LRRN3, EPOR, TAP1, ELOVL2, KNG1, STK17B, G2E3, ANKRD1, CALD1, RGS3, LIFR, CDCA7, HLTF, ZNF395, SLAMF9, FBXO10, AFG1L, SETX, ZFC3H1, SLC3A1, EDIL3, CARNMT1, AKAP9, CYTIP, MXD3, ARID4B, CPD, FBLN7, URB2, CGNL1, C2, NKTR, CCDC66, ARHGAP5, FKBP14, WNT11, KCP, GOLGB1, FAM114A1, NSRP1, SCIN, PRRT4, ABLIM1, LOX, ECT2, NBEAL1, TGM3, ENTPD6, DDX56, SUGCT, ANKH, NKPD1, ADGRL1, AP5B1, ETAA1, ANKRD6, MS4A8, RITA1, TUBD1, JRKL, GLCCI1, ACCS, KTN1, JUP, COL6A2, FXR1, MYL9, CLSTN3, GPX3, NLGN1, FOXA3, RCAN1, RPAP3, PLAU, TNRC6B, HGH1, AFF4, FBXL3, SLC22A15, PLK4, GXYLT2, IDH1, SMAD9, KLHL32, DYNC1I1, GALNT18, DENND2D, NEDD4L, TAX1BP1, RGS6, RLIM, ATP13A4, ZNF518A, TAGLN, SMARCA5, LIMS2, MRPL15, SLC19A1, FGD5, LRP8, TIPE1, ARFGAP3, SGO2, PKIA, CWH43, C5orf63, COXFA4L3, MARCHF3, TLR2, ZBTB10, ALPK1, IGFBP6, EDEM3, PALS1, THSD7A, AGA, VEGFB, PER1, CPZ, HYCC1, ADAMTS1, NPR3, TSR3, TRPM7, SLC4A8, MPHOSPH9, MAFF, TNNT1, ETNK1, SELENOV, KIF11, OLFML2B, SLC25A22, ID3, IBTK, GJB1, SNX9, CALCA, ILDR2, NDC80, OPTN, CHST11, A4GALT, EHD3, EGR1, DNAAF8, OXR1, EMB, KLHL28, PDE6G, OPA3, ZBTB1, PPIG, ABCB9, PLCE1, DDX25, IFT74, PTN, RGL1, BEND6, APOA1, CTSC, ATP2B1, STARD10, SCUBE3, COL15A1, RAB33A, FAM107A, TFCP2L1, GGH, USP36, SMC4, MIGA1, SRR, MARS2, PTEN, UBR3, ECHDC3, KRT80, SYNE3, TPD52L1, CREBRF, TASOR, HSPA1L, C1R, STAG2, LINGO3, STK32C, BZW2, SGK1, ALDH1A1, PLAT, BNIP2, CLDN1, PTPRM, LZTS2, NPC1, GART, USP45, ADRB2, RANGRF, ATP11B, EXT1, SOD3, MAPK12, KREMEN1, TREX1, CSPG4, XDH, LAMA4, PHIP, ISG20L2, GRP, ADAMTS6, NOP56, TREM2, MAK, SLK, BICDL1, PLK3, IL24, ATAD2B, EME2, CENPC, UTP4, MYRIP, GOLGA4, TMEM190, SMIM3, BCLAF1, RBM38, IFRD1, SRPX2, NFATC4, PCK1, CCDC186, ASB9, MISP, BCL9L, PNISR, PBLD, GBX2, DNAH11, GGN, PHTF2, CHI3L1, YES1, MIS18BP1, ZBTB38, RSF1, GNAZ, JMJD1C, HOOK1, PGM2, ARHGDIB, UTRN, SORT1, HACD1, CAMTA1, MORN3, HBQ1, TNFRSF21, ZNF677, CCDC88A, FOS, SCARB2, SIRT1, EFNA1, PKDCC, CD83, PRR15, AREG, THBS1, RGS16, FAM241A, PNRC1, OSCP1, GLIPR1, SBSPON, TNFRSF1B, SASS6, CCR7, USP34, RRAD, APC, TRIM35, TMEM171, GRK5, ZBTB12, NOS3, CEP55, SLCO5A1, SREBF1, TRIM46, RGS17, SPEN, DUSP5, CCDC24, CCDC85C, PCDHGB1, RASSF8, ASRGL1, SMOX, NDUFAF4, TEF, ZMYND19, NPPC, TTC28, RXFP4, SAMD11, C1QBP, TRIM59, SCRN1, PIK3IP1, OSBP2, DGKH, MARCKS, CAMKMT, SEMA3G, EEA1, BTBD8, CALB1, AQP1, KCNC4, RRS1, NEU3, TLE3, SKIC3, SLC67A2, LY6E, DPYSL2, ULBP3, PLEKHG4, NCOA3, PCSK5, HIVEP1, HECTD1, TCN1, SCLT1, CYRIA, PARP8, CAMKK1, PAMR1, TERT, PDE1B, CDS1, TIMP4, ENTPD2, C1S, COL12A1, DUSP1, NMT2, AFMID, ZUP1, FGD3, SLC22A5, ATP11C, TIMM8A, SLC34A2, MYO5A, FGF22, EMC8, RORA, F3, CASQ1, RNF19A, BTG1, RFX1, RAB3A, PHLPP2, TTC9B, ZC3H12D, BHLHE41, SDK1, COPS2, ZNF644, SLU7, DACT1, RAB36, PPIF, AKAP7, IL11, SCN9A, MBNL3, ANTXR2, PAPPA, MAP3K2, IFI6, ADAP1, HS6ST1, YRDC, NOL4L, DNALI1, CH25H, NT5C, GRIP2, ZNF398, MIER1, N4BP2, STK38L, ALAS1, CARD6, SLC39A10, IGFALS, FNDC4, BMPR2, MRPL50, CCDC152, DNMT3A, SEPTIN8, CKAP5, USP9Y, DNAAF1, GCNT3, MTRES1, C3, MAGI1, LHFPL6, TOP2B, CCP110, BMP3, SLC33A2, BRIP1, HTR2A, ESPN, AMT, C15orf61, RHOB, MB, AQP11, CDK6, KCNK12, RSPH1, NR2C2AP, ACSS2, VLDLR, EPHB2, RNASEL, TMEM177, SRM, INHBE, NOL6, AMDHD1, BMP2, NR4A2, BRWD3, CHD9, SIRT4, NIPAL2, SLC7A4, NHS, JADE2, PPP1R14C, BANP, YPEL5, KIF27, KLHL24, RSRC1, JAKMIP3, HSD11B1, TOP2A, FBXO32, SOWAHB, IGFBP4, ATRX, CROCC2, STON2, ZC3H13, VIPR2, ATOSA, CA5B, CEP152, MYC, PCDHB16, DHRS3, SHCBP1, AURKC, GGT5, NHSL1, DNAI4, DYRK1B, IGFBP5, HSD17B11, ABCA2, TMTC2, TUT7, MYEF2, UBXN7, MNT, ZNF202, F2RL2, CCDC187, DCTD, BMP6, IDH3G, CALN1, MDFIC, NHSL2, KLHL14, OSCAR, ACSL3, TMEM236, TNXB, SPARC, KLHL5, EVPL, AKAP11, OLFM1, ADA, DHX58, PLIN4, NR1D2, IRF9, BATF3, CCND2, BDP1, NFE2L3, MAP3K5, TET2, UPP1, EPB41L1, PKP1, PSPH, CWC27, NDRG2, PIGH, PHF21A, CCN2, EFNB2, MATN4, MITF, ZNF821, SLC20A2, CYP2S1, MMP7, RRP8, MYLK, FABP3, N4BP3, SP4, HECA, FER1L6, AASS, ECE2, EML1, ALMS1, CAMSAP3, MYO16, SMC3, ORC5, OTOA, C3orf52, SH3GL2, DHRS9, JAKMIP2, WDR4, YPEL1, LIPH, SEMA4G, SCAF11, NIFK, CHD1, TMEM129, CLIP1, CCDC107, PBRM1, PSTPIP1, NPL, LMNA, CFAP69, TLK1, PDK4, VASN, EEIG2, NUDT8, TMEM263, LYST, LIPE, KLF12, TBX21, ECM1, TGM2, CIITA, STK17A, TSSK1B, TBL1XR1, COL5A3, GPBAR1, SIM1, FAM194C, FCHSD2, CILK1, PLCG2, RICTOR, C7orf57, DDX3Y, TIMP3, ZFYVE1, CDH16, SYTL1, SLC7A2, TMEM278, CDKN1B, NPTXR, UNC13D, DENND4C, NLGN3, CLK4, PROCR, PLBD1, AKT3, ZNF614, AK1, IGFBP7, WASHC4, FADS6, MAP2K6, PKHD1, NEDD9, PPM1K, CPEB4, TNFRSF9, SLC48A1, UACA, SAMD15, IL12RB2, SGSM1, NHP2, SOX4, CACNA2D1, MGAT3, SLC5A6, TTC3, KAZN, ZFYVE16, SERPINF1, PDE2A, FCGRT, SLC16A6, KIF1A, EREG, TCF7, ARHGAP33, TMEFF2, ZBTB9, HIVEP2, MEX3B, BRCA2, PUSL1, OXTR, DEPDC1, DGKI, FRAT1, WAPL, RARG, CDH4, METTL9, GFRA3, PLK1, NDUFS5, SLC44A3, ZNF367, CYP27A1, DNAH1, NIPA1, AGFG2, CLK1, ADAMTS9, SEMA6B, CDC14A, CEP162, GSN, NME3, ERAP2, VSIR, B3GNT8, MAB21L3, CKAP2, TMEM26, GAA, ITGA5, ISM1, HDAC5, SESN3, DNAJC13, ALCAM, PAQR8, EPHX2, MME, SH2D5, MFSD2B, NTRK2, BTC, SIAH2, HS3ST2, RAB20, CENPE, HOXB3, ABHD18, CRISPLD2, FRA10AC1, CSPP1, MFSD12, NRG1, B4GALNT4, B3GNT7, GABRP, EEF1AKMT3, NQO2, LSS, TAOK1, DOK7, DMTN, ARID4A, AMPD3, SLC17A9, EPHA7, RSRP1, VWA3B, MUC5B, RAET1G, SLTM, ANKRD50, PADI4, ELAC2, NT5C3B, SCNN1A, AGER, SEC62, C18orf54, TPK1, LRRC38, BNIP3L, PRR5L, LNPEP, EFHC1, FADS2, NOX5, LRRC49, SYT3, ESM1, SLC51B, GCC2, CUL4B, ADI1, OTULINL, PNPLA8, ISG15, ANGEL1, ASPM, DHX29, TLE2, KANSL1L, FKBP11, ZNF469, IFITM1, ELF3, PDGFRA, SCG5, CNTRL, SEC22C, SNX32, UBALD2, ZMYM1, SLCO2A1, MYOM1, SCARA5, SPAG9, GRIP1, TMEM163, ZNF593, SEC63, ABCA1, RRP9, ANKRD12, NGF, SKIL, FAM199X, AP1S2, TOB1, SEZ6, INSIG1, CBLB, APH1B, HSD17B8, SH3KBP1, SFXN2, ETV5, HGF, SURF2, CEP350, NOG, GARIN5A, RB1CC1, STXBP5, WDR87, DCDC2, LIPT1, SLC41A2, VSTM5, GJB2, SLC23A1, USP2, TANC2, GPNMB, EDN1, DLX2, RGS8, HSP90B1, DDC, FNIP1, CCNB3, CCNB1, NT5DC3, PSMC6, HSD17B12, APOM

Column: 12864_2019_6120_MOESM11_ESM.xls-表达量差异详情表-Gene_name
Caption: signal transducer activity, protein binding, and small molecule binding (Fig. 3d and Additional file **11**)  Additional file 11. Detail information of GO enrichment of DEGs in mock vs. MBV24h
Genes (23): CHN2, PDP2, CARNS1, HMGCS1, HMGCR, SLC30A1, ACLY, FDFT1, BANP, INHBE, TUBB4A, INSIG1, TOR4A, DDIT4, CYP24A1, SAC3D1, MSX1, LPIN1, IL11, PIK3IP1, ACSS2, KLF5, MVD

Column: 12864_2019_6120_MOESM13_ESM.xls-表达量差异详情表-Gene_name
Caption: signalling pathway, HIF-1 signalling pathway, TNF signalling pathway, and mTOR signalling pathway (Additional file **13**)  Additional file 13. Detail information of KEGG pathway enrichment of DEGs in mock vs. MBV24h
Genes (1718): SLC7A5, XPO5, SCAI, HEATR5B, TM4SF4, THUMPD3, CDK19, EGR2, RASGRF1, MRGPRF, ITGAD, SERTAD1, LOX, BATF3, NFKBIA, CMSS1, RGS14, STARD10, DNASE1L2, HYOU1, CSGALNACT2, PCK2, MARCHF3, TCP11L2, CDH16, ID3, ICA1L, SEC62, PYURF, COL7A1, ZNF182, CSDC2, SMIM24, ZNF428, PMEL, WARS1, CFAP126, BMP7, CCR7, ZC3HAV1L, IFT81, LRRC49, ZNF283, DCAKD, MADCAM1, BTG2, CCDC66, ENPP7, BFSP1, MICAL3, CDKN1A, CCDC136, TNFRSF1B, FRK, GJB3, SLC51B, MAB21L4, ARHGDIB, COL12A1, OMA1, CA5B, AGL, FYB1, IDI1, NEK1, GNS, SLC25A35, EPHA1, MEGF8, CENPC, TRIM8, PPOX, SLC34A2, DPEP3, SLCO2A1, PAPPA, HMCN2, SDCCAG8, CXorf38, HECTD1, RUNDC3A, CCDC186, YME1L1, RHEBL1, MC1R, GPBAR1, TOP2A, IFNGR2, BRSK1, CCDC171, TIMM9, SMARCA2, DTX1, DNAI4, ASNS, LMO4, SPRY2, POLK, RASL10B, STEAP4, GALNT15, RBPJL, HES2, IFT74, AMN1, ULBP3, FGF21, TM6SF1, SLCO4A1, INTS6L, WNT2B, PNISR, TIMM8A, NBEA, PITPNM3, GSTT4, ARID3B, CFAP251, MMP2, PGGHG, DYNLT3, KCNMB4, KIAA1191, SLC1A4, ARL4C, GRPEL1, MKNK2, STXBP3, SRPX2, NXPH3, CCDC24, MOB3A, PSPH, WNT11, IFIH1, SMC5, LSS, FAM8A1, FIBP, SPSB2, AMIGO2, ACP3, MLH3, APPL1, ITGB3BP, SNX32, ZNF684, ANKRD33B, WDR87, YTHDC2, LPAR6, SUGP2, GPX2, SHH, FHOD3, SIM1, BSN, PDZD4, LACTB2, TIAM1, SACK1A, IL21R, GRIN2A, CALCA, STX7, NXT1, CDK2, CEBPG, ZC3H13, TGFB3, ZNF584, CUL4B, KTN1, COL16A1, PFN2, PCLO, CEP162, TSPYL4, GPX3, SLC3A2, FOSB, BCO2, HAL, HAUS8, TUBB4A, TBK1, CHRNB1, ODAD4, TMEM243, BCAS1, GEM, BAALC, SAMD9, MAD2L1BP, NLGN3, FHAD1, GDAP1, TIMP3, CTSC, SMAD9, IL18RAP, UBA7, PDE6G, HPD, BBS10, SCOC, PLA2G15, NOP16, GCA, AXDND1, TRIM66, ACSL4, MSMO1, DRC2, MECOM, SLC25A40, JAG1, DEPTOR, PCDHB8, CES3, ZNF677, LARP7, SLC2A9, DRC3, RNF19B, ARIH2, SLC36A1, CCDC85B, DRC12, RCOR2, DHRS12, FLT1, UPK3B, SLC1A5, PUSL1, DZIP1, LSP1, XYLB, SLAMF9, MLLT6, GFI1, SDC1, TMEM260, NOTCH4, FBLN5, EPM2AIP1, SYT4, VEPH1, ALKBH6, FAM169A, TNFSF9, FBLN7, CPNE6, GEN1, HNRNPH3, SLC25A22, ST3GAL1, BRPF3, ETS1, SERPINE2, ATM, BYSL, SEMA5B, USP9Y, ZNF638, RSRP1, LRRC23, GOLPH3L, DLC1, WDR12, LYPD6B, ZNF518A, TNXB, CFAP45, TNFRSF11B, FADS6, SLC25A5, NECTIN4, IFTAP, HINFP, CYTIP, RAN, ZSWIM7, RRAGD, IQGAP2, SFR1, DDX19B, CEBPZ, SYNE2, ORAI1, PPIG, ADHFE1, FILIP1L, ATP9B, DNAH3, TNK1, MYO7A, KLHL14, OPRD1, SMIM3, CLYBL, DNAH5, CDCA7, KLHL7, TMEM141, EME2, BTG1, OSER1, PHTF1, ADAMTS5, USP8, B3GALT4, CENPE, TMEM267, PLEKHO2, SESN2, EXOC1, SLC27A3, ADD2, VILL, ALDH1L2, GPR20, RLIM, FAM120B, VPS9D1, LRRC8B, CARD6, COQ10B, EXD3, WSB2, CERS2, RBM15, COL11A1, RIDA, TMEM156, OPA1, MXD4, PPP1R36, NSRP1, BCLAF1, CCND1, COTL1, HOXC6, AGFG2, RCAN2, PLEKHA3, SNX29, MAP9, TMEM45B, RANBP6, NYAP1, ANGPTL6, JHY, CCND2, SIRT3, RECQL5, ARL14EP, FKBP1B, PLIN4, MTUS1, MAGED2, FIGNL2, MREG, C2CD5, PTN, CSF2, MPHOSPH9, CIRSR, ADGRL2, COQ8A, MEF2D, AP3B1, C1QBP, TAF4B, CCDC138, F2R, IPO11, E2F4, LONRF3, CDC25A, B3GNT3, CDCA7L, ABCD1, OSCAR, HHEX, DMAC1, PHLDA2, PSAT1, SIPA1, AMPD3, DCTPP1, SAMD11, LTBP3, VWA3B, DYNLRB2, CPT1A, MBOAT1, GM2A, SEMA7A, GMIP, CACNA2D1, EMX2, TMEM220, DECR1, ZNF570, EXOC3L4, SLC25A45, SERPINB8, UBAP1, GPR68, SLC30A9, FZD6, GCH1, KIF1A, NUPR1, HGF, HMGB3, IRF8, PKHD1, TNNI1, ARHGAP31, MYO5C, PRRG4, CCSER2, MAEL, DNAJC6, MITF, GLTPD2, SLC37A2, NPBWR1, NCKAP1, SLC6A6, RAB33A, DCAF16, GPR37L1, SDSL, ZNF326, GOLGB1, PARP11, ARSK, CASP8AP2, MXD1, PDE1B, NMUR2, TUFT1, RBM12B, SCP2, DRC4, HK2, H2AC7, DNAJC13, LAMA1, GZMK, SESN3, MEIS2, NR4A3, ANKRD49, ADSS1, TMEM278, CNBP, RRAS2, MTHFD2, STC2, TSNAXIP1, RNF130, C8orf33, CCM2L, CYRIA, SLC8A1, ARHGEF2, C20orf96, SYP, SESN1, TATDN1, ATG4D, RGS2, AKNA, ZNF502, TRPM4, CWC27, SDC4, SLTM, ZNF354C, CGNL1, FOXH1, EGR1, SWT1, BCL2L15, SENP7, SLC2A1, OTUD1, TMEM41A, MSH5, C1orf115, MYO19, GREB1, TAX1BP1, PNN, MOCOS, DUSP1, NRDC, CHIC2, SAC3D1, RPAIN, KCNJ18, ATRX, CDKL2, DYNC2LI1, NOP14, COPS2, B3GNT8, PPFIBP2, MAP3K10, SPICE1, PCOLCE, CHD9, LHFPL6, ACOX2, ZRANB2, RND3, PROM1, PPP1R15A, ZBTB17, LDHD, CFL2, PPIF, TLE6, GYPC, TBC1D9, SLC25A20, ADGRV1, SMPDL3A, BCL2L11, LRBA, LRRCC1, NDUFAF4, ZFC3H1, RASSF1, PLCB4, MT-ND2, TTC3, ARHGAP22, PHYHD1, PROSER2, POLR3GL, DNAJC4, PLSCR4, TNFAIP3, SLC30A1, PLK3, ATP6V1B1, TUT7, IRAK2, MAP3K3, VARS1, UNC5CL, HACL2, MANF, CD40, GPR3, IL12RB2, DCDC2, EMP1, EPHA2, PIM1, LIMS2, DEGS1, FAM110B, MVD, PDLIM7, RGL1, RCN3, ACAT2, DENND4C, KIF12, EIF4EBP1, PROCA1, FER1L6, AMOTL2, GJB2, ST8SIA4, CACNB1, THBS3, VSIR, ISM1, DOT1L, LMO2, TCAF1, MAFF, RAB9A, PPP1R3C, GHITM, CCN5, SLC36A2, HOXA4, ZNF565, SERPINE3, ZNF84, ACSM5, HNRNPH1, AKAP9, FOXJ1, WASHC4, SH3YL1, TGM1, NOCT, ACADM, ALDH3B2, CEP290, JADE3, SLC29A1, UACA, JDP2, ZNF618, GNPTAB, MAP3K5, FGF17, IGFBP6, TRIB3, BAZ2B, GNB3, NIPBL, L2HGDH, USO1, PRAF2, ACADSB, SELENOV, SLC7A7, KLHL21, UBE2H, KAZALD1, PARD6B, CCDC87, PUS1, VPS50, RORA, NKTR, POLR3E, SERPINF1, AK4, PGM2, SLC7A1, COPB1, RHOBTB2, N4BP3, METRNL, KRT10, P2RY14, GPATCH11, PPARGC1A, LENG9, CKAP2, TENT5A, DNAH7, TAGLN, PLEKHH2, SCYL2, PLB1, CSPP1, VGLL3, USP34, TLCD1, NUP160, APC, LBH, FUT1, DPY19L1, SGK1, MAP7D3, TRIM35, ATG4A, ORC3, NUF2, HSD3B7, HYKK, CEP70, CBX2, ASF1B, PALS1, LIAS, AMT, RPGRIP1L, PLCE1, ARRDC3, CENPH, TMOD2, MTREX, KLF15, OBSL1, STAB1, SMC4, COL5A1, ATP1B3, AP4E1, HOGA1, CHAF1B, ELAPOR1, CIMIP2B, NFKB2, ZBP1, ZNF541, CHAC1, SAXO6, RAB36, STRIP2, PDE4B, DCXR, EPCIP, LGALS3, APLF, PLEKHF1, ECM2, EGR3, SCLT1, PCBD1, TGFBR2, ADGRG6, CFAP61, PNO1, PTDSS1, TMEM187, PYGO1, IFT57, TBC1D10C, MAFG, SCML4, ATR, NDUFAF5, ROCK1, SPON2, SLC9B1, TMEFF2, ODAD1, GGT5, KLHDC1, NFIL3, ABCC1, GGN, PPP1R21, TNNT1, GZF1, PPP1R15B, UTP4, WRAP53, POLR3G, PTPRD, FST, CMTM8, MAB21L3, NPR3, LPCAT4, FBXL15, NEMF, CCDC39, ATP7A, SLC7A11, YOD1, C22orf39, PAPLN, AREG, CCDC88A, PSIP1, TFCP2L1, LOXL4, GREB1L, KCNN3, FAABTP, SMPDL3B, TMEM140, SOSTDC1, SHMT2, SGO2, ADGRF1, RCL1, PHKB, NOP9, STK38L, NRG1, IFRD1, HLA-DMA, MIGA1, DNAI2, KIF17, LARGE2, NR4A2, B3GALNT2, E2F1, CPM, HMGA1, ACVR1B, DNAI7, SMC3, CCDC198, EHD4, SCN1A, ACAN, CD3G, ZFYVE16, ABCA7, IL6R, GAB4, ZRANB3, RGS10, SNTB1, LDLRAD4, RELT, TENT5C, HCN4, HMGXB3, OXTR, UPF2, MYBBP1A, LRRC51, CEP120, MRPL15, AARS1, KLF5, MRPS6, MBNL3, ITPRIPL1, FKBP14, CACNA1S, ELOVL4, ZNF605, FGF18, JPH1, HOXB5, TULP2, PEA15, DUSP15, PRMT5, ARG2, FAM161A, SLC35C1, EHD1, PATJ, CAMK2A, SMIM5, KRT80, UNC13D, NOTCH3, ATF5, SPRY4, ESCO1, CCN2, CTH, UTRN, CCDC14, CCDC158, SSUH2, RASAL1, RPIA, ADGB, ARMH1, ATP6V0A4, CCL28, TSPYL2, TMTC3, PTPRU, MGAT5B, HKDC1, KCTD14, KNG1, PLAGL1, EMX1, EPB41L1, ATP11C, KASH5, DPH3, SLC41A2, LMOD1, ECHDC1, NUDT9, PLAU, GCAT, FGD4, HSPA9, EFCAB7, CD74, MVK, TRPC6, KCNH1, TBC1D32, PFKFB3, COL4A2, APOE, ADAT2, RDH10, TSC22D4, TOP2B, ADAMTS9, BRWD1, PHIP, COL3A1, CWH43, SLC35B3, TTC21B, CSPG4, CSTF3, GLB1L, MAP3K1, SCNN1D, SLC25A23, SPARC, LZTS1, CSRNP1, CCDC187, C11orf16, RGS6, CBX4, METTL27, ATF3, NOB1, GTPBP10, MT-ND6, RESF1, GALNT14, ASPM, TMEM192, TBC1D23, TMEM81, SSBP4, CA12, PCDHA13, THAP1, DECR2, FERMT1, REV3L, JAM2, PLS3, APC2, BRMS1L, COL1A2, LDAF1, PREX1, ATP2B3, SH2D3A, MTMR11, ITGB2, PP2D1, YPEL1, C17orf67, SLC26A1, PRR15L, IMP4, RGMB, CYB5A, BKGD, LYRM2, DPYSL2, CCDC34, CWF19L2, SPOUT1, VPS13C, PCDHGA7, THBS1, CAPS, TBL1XR1, TRAPPC14, KIAA0319, INHBE, PRKCG, ERAP2, SKIC3, MSRB2, SLC10A6, TEAD2, RINL, SLAMF7, ADA, LAD1, NETO1, ZNF503, CCDC137, SFRP4, FOXJ2, ETV4, HMOX1, RAB12, SELENOW, BRWD3, KCMF1, GNL3, KLHL13, EEIG1, EPHA4, SLC66A2, IL34, SCRN3, SLC25A27, CCDC88B, SPINK5, IER3, CACNA1H, PSD2, FIBIN, CKS1B, LRRC61, IQCN, TMEM263, HSD17B11, PNPLA8, H1-0, CDC42EP2, CES2, MATN2, HPCAL4, MAP3K6, PEBP4, MLPH, ATF4, PMVK, BCLAF3, ACAD10, GPT2, PTGER4, MMAB, PLPP6, ISOC2, ALDOC, SCNN1A, CCN1, PLCH1, GOLGA3, KIF21A, SLC39A10, TRIM45, ZNF446, HTATSF1, BMP4, PDE7A, GBX2, SLC20A1, NUDT14, GALE, PLXNA2, NEXMIF, NKAIN1, RND1, FBXO40, AGAP2, ERICH2, GRB7, FBN2, SLC25A25, DISP3, DGCR8, PCDHB14, EPB41L3, FOS, TGM3, C1RL, FBXO32, FOXF1, FYTTD1, LANCL1, CIMIP5, SCFD1, ETFBKMT, SBK2, HCFC1R1, NEUROG2, SCAPER, PCDHA11, ACKR3, RHPN1, MAX, SEPTIN10, SCARB2, HELB, TLR6, ELOVL6, NPC1L1, AKIP1, EXOSC5, GTPBP2, C3, TCP11, TBC1D16, SLC7A6, PCED1B, TMEM86A, RNASEL, NAIP, CMBL, LDHA, ODF2L, PRCP, GCHFR, FOXO1, TSPAN1, FOSL1, DIP2A, TMEM39A, PTHLH, DRC10, ALS2CL, MPPE1, SLC6A12, USP2, C1R, RBM38, ITGAE, GNG4, TSSK6, HMGA2, CLSTN2, LZTFL1, CFAP100, BTG3, RADIL, SRXN1, MMRN2, BHLHE41, CYP2B6, TLE4, FLRT2, SYT5, FBN1, PDS5B, FAM194C, RAB32, ZFTA, PIK3IP1, SLC7A2, NADSYN1, PCCA, CYP27B1, ZNF496, PLBD1, GRAMD1C, CLDN1, MT-ND5, ZFP36L1, NSUN3, ETFRF1, HTR6, SLC23A1, SPAG1, EPB41L4B, DNAJC2, TMEM232, RPS4X, ACSS2, FBXW9, CAMTA1, SHROOM4, PLEKHG4, WBP1, CXCL16, FBL, MYOZ1, PCYT2, IRF6, IMPDH2, DUSP5, FLOT1, ARID2, CFAP91, GINS4, WNT6, SCAMP5, DOCK11, BRCA2, TIGAR, XPOT, MYB, ITGB7, SRCIN1, LARP1, NGF, ALPL, CD82, JAKMIP2, FAM229B, FKBP7, ZNF362, RNPEP, CDC42EP3, GJB1, APLN, AASDH, KLF4, CRISPLD2, FCAMR, BAIAP3, RNF208, SH3BGRL, APEX1, WDR93, GUCY2C, AEN, TTC38, GOLIM4, PUS7L, CELSR3, TPR, IRX5, ERCC6L2, TMTC2, RAB7B, HSD17B12, DAPL1, DESI1, FRA10AC1, NKAP, ACBD5, ANPEP, DDO, SLC6A2, CFAP418, MYPN, NEMP2, ISG20, ERMARD, TRERF1, LY6G6C, NQO1, MELTF, TRIM59, ARHGAP18, TRAPPC1, PCDHB1, N4BP2, MNS1, MORN3, IL18R1, FRY, FAM13A, SLC2A11, ISG15, MMP7, SEC11C, MYOM1, ILDR2, NTMT1, ITGA7, ICE2, ARMCX2, HLTF, CLDN2, UFL1, TUT4, EPAS1, TRPV4, KLHL27, ETAA1, MIIP, RAB26, CSRNP2, MED20, NOX4, TFAP4, GPR183, YARS1, RND2, GARIN4, KLHL17, SLC22A4, TMEM100, PCDHB15, FAM151B, G2E3, DYNC1I1, PDE6A, DCLRE1C, CLRN3, DDIT3, FAH, IFIT1, TUSC2, DEUP1, KLHDC8B, SLK, LCA5, DSN1, RP9, TBCK, ABL2, GOLM2, GOLGA4, PHGDH, LRFN1, VEGFC, CENPF, DNAJC12, ITGB4, CXCR4, C1QTNF6, RUSC2, GJC2, PDE3B, SLC25A1, ZMYND12, STYXL1, OSGIN1, HYI, SH3TC2, GOLT1A, MTA2, IL6, EML2, ARMC7, TMEM106B, PCDHB16, CCDC150, IFT80, ZFYVE26, BEND6, PBRM1, GCC2, MMP15, MAPK4, THNSL1, DPT, MMP19, JAGN1, MB, GNAT1, CYP2S1, ESPN, ENC1, IL18, KRT15, PDE2A, COL6A2, HIBCH, OXR1, NOX5, IGFBP5, ARL6IP5, DTX4, GADD45A, DNMT3B, SYT7, PTPRN, PCM1, TWF1, POLM, PAQR8, PTPN6, P2RX7, ERAP1, GLDC, PRDX6, C9orf50, FZD7, HBEGF, SYNGR4, YRDC, XAF1, NUDT12, ZBTB3, ZBTB7C, MASP1, ZNF454, SYTL1, CWC22, TCF7, MROH1, AUP1, AIMP2, SLC8B1, EPHA7, DUSP6, HMGCS1, SPA17, MAGEF1, HEATR5A, OLFML3, PIK3CD, TNS4, SMC6, PLA2G4F, IL6ST, PODNL1, DUSP4, SLC27A5, RELB, LVRN, BMP2, IRX3, PADI1, DNAH1, YPEL3, ASGR2, WDR45B, ACKR2, COL4A1, ADPRHL1, DMTN, NBEAL1, CDADC1, EREG, ZSCAN31, SPP1, AVPI1, EHHADH, MCRIP2, GADD45G, CEP57L1, BTBD8, RAB11FIP4, PAPSS2, IGSF3, SCN9A, USP40, XRRA1, CWF19L1, GDF15, SLC5A5, VASH2, SLC38A2, KCNN1, SPDL1, SMIM15, HAT1, DDX50, VGF, CD200, KIAA1755, RILP, AK7, ADAM11, ATP11A, ASIC3, MERTK, STX11, ST14, HOOK1, RRM2B, LYPLAL1, LMAN2L, GPAT3, GYG2, ATP6V1C2, SPRY1, RIPK4, GRIP1, NOL3, COXFA4L2, IRF7, DNAAF11, FAM241A, C2CD2L, TKFC, RANGRF, JRKL, NIFK, HS3ST2, DGKD, SGK2, CALB1, LRRK2, SPTLC2, SMG5, MAMDC2, COL8A2, NKPD1, NXT2, NOP10, FAM185A, IQCK, CCPG1, GMNN, AKAP11, HACD4, EMC2, FPGT, PPP2R3A, COL15A1, SLC22A15, RTN1, MYC, PLA1A, ITGB1, CNIH4, NEURL3, FMO5, FNDC11, WTIP, PTGDR2, NFKBIE, JCAD, MAP7, NEK4, MAST2, NUCKS1, SLC1A1, LTC4S, DMXL1, RGS7, KITLG, INPP4A, GXYLT2, DACT3, PIM3, NOL8, KRCC1, CENATAC, LGR4, ATP6V1E1, RNF186, FAM114A1, B3GAT2, PPP1R16B, ASZ1, ZSWIM9, CDK2AP1, EVPL, TRPM8, CEP350, RITA1, SLC38A1, MYCBPAP, RSF1, TPK1, MARCHF10, KIF11, DNAI1, SLC5A6, HOXA6, IREB2, SLC31A2, ERO1B, PSMD10, PLAUR, ANKRD65, RAB11FIP2, PMS1, SDCBP, CCDC191, MAPK10, TEAD3, ATP8B3, PLIN2, FLT3, SGCB, CLDND1, SMPD3, CCDC82, CYP2C18, DRC1, ANKRD55, ASRGL1, TRIQK, PPM1J, ACTA2, CLDN12, STK32C, NR4A1, ITPR2, DHX29, AP1M2, RBM26, TMEM108, DIS3, CEACAM1, RASL11B, POLE, HIRA, MVP, CROCC, KCTD17, HEPH, SAXO2, TRMT10C, AXL, PLAGL2, CFAP184, KCNJ16, DHX37, STAG2, CHCHD4, CRB2, ST3GAL5, MAP3K21, CETN3, NBN, HAPLN4, MIS18BP1, UBR3, RSRC1, SLC52A3, FKBP3, KLC4, MGAT2, BDNF, COL18A1, E2F2, EDIL3, SEMA3B, MCF2L, LAMA4, FBF1, MAMLD1, DKC1, TMPRSS9, SERPINE1, PPT2, UROC1, CIITA, TFR2, KCNJ2, ZNF214, SELENBP1, TMEM205, RRAD, KANSL1, FNBP1L, TFRC, PRR15, SMTN, IBTK, ZNF674, RTKN2, SUOX, ANKRD6, CCDC88C, SPEF2, POLR3K, GFAP, TEX9, SRBD1, INHBB, C7orf57, LHX1, CRPPA, GP5, ZBTB6, ARHGEF33, TMEM171, LARP6, LUC7L3, SFXN5, KCTD15, SLC44A4, TEKT2, SNTA1, USP47, ALMS1, BMF, LRRN3, CETN2, HMMR, SLC43A2, DZIP3, RAB37, CAVIN3, CX3CL1, PPFIA4, KIRREL1, PACSIN1, MFHAS1, PPP1R9A, LNPEP, CDK3, PKLR, ACOT13, NUDT8, ADAMTS6, RYR1, MMD, APOA1, ENTPD5, EIF2AK2, KBTBD8, DIRAS3, PLCXD2, RXFP4, MCCD1, MICALL1, DRC9, ADAMTS1, BOP1, GSN, DOCK7, F11, CCDC78, AGBL3, RCHY1, NFE2, PTGS1, NRTN, HSF2BP, KLHL22, SGSM1, THAP5, MEGF6, MAP10, F2, TTL, EPDR1, ATG4C, METRN, PPM1K, SCUBE2, NDRG2, KIAA0586, RABEP1, HFE, PRDM1, SGPL1, SSPN, BCL6, MRC1, FGGY, IL33R, AJM1, TEX30, VSTM4, LNP1, KRT19, FBXL4, TRIM2, SIGLEC10, CD19, STAG1
